Paper: PMC8456117
Gene lists read by software from the paper's tables and supplementary files (Rummagene). Names were converted to human gene symbols, whatever the organism studied; row order is not kept.

Column: Table4.XLSX-SE_MATS_Base_Mid_Apex_Sig-geneSymbol
Caption: Click here for additional data file
Genes (381): ITGB8 SORBS2 NF1 RIPOR1 YDJC HM13 SNX1 FNIP1 GART MICU3 ARFIP1 PHF14 THBS4 EPB41L1 MORN3 ODF2L KIF13A CORO2B BCAN MAP4K4 PRKCI DOCK3 PTBP1 PHF20 MPRIP RGS9 HIPK1 BAZ2B SFT2D2 AUH FAM20A TERT PRSS12 CRLF3 DBN1 TTC7B PLCB4 DENND1A ANO5 WDR17 KANK1 PCDH15 AKAP11 GMPPB ADGRB2 MEAF6 AFAP1 AREL1 GALNT18 CCDC171 RPH3AL CLTB R3HDM1 PLA2G6 RTN4 STK4 ZMYND12 BCLAF1 NFYC ITPKA ADGRL2 RUBCN CNTNAP5 PPCDC STRN3 PRKAG2 COL3A1 PALM GDE1 STIM1 NFASC PTPRS GLP1R FCHSD2 GNB1L EXOSC3 PIP5K1B EXOC1 POSTN DLGAP1 MYO18A ATG16L1 SGCE WFDC1 PAPLN IFT20 MAPK12 MSRA SLC6A13 PPM1H MAGI3 HNRNPH1 ABCC8 MCTP1 OTOA PTDSS1 UBE2J2 FGFR1 DENND4C CAMTA1 HMCN1 MAP3K7 SBF1 CSMD3 ENO2 ARFGEF3 SLC9A7 SYT16 UCKL1 FNBP1 NFYB AKAP9 CNST MYH11 STX2 ARPP21 CD47 FN1 TNNT3 DOP1A ATP1B3 TNIK ATP13A5 ZNF76 PSPC1 EMSY OCRL KALRN ADAMTS6 EYA1 APOOL PDLIM7 FAM135A CLSTN1 MARCHF8 LRBA PACS2 DENND5A FRMPD1 CARMIL1 ARVCF TENM3 ALDH3A1 AGFG1 RIMS1 TMEM177 EPB41L2 BNC2 VPS13A ESYT2 PLOD2 SCRIB ATP6V0A1 CC2D2A CELF2 CHCHD3 PHF21B NRXN1 LIMCH1 PRR5L SPTAN1 SYN2 LSM14B IQUB ASPH TBC1D12 MACF1 EPS15L1 MAB21L3 APP HELB SUN1 RBFOX3 PHF20L1 CADM1 DMD AP1AR GPR180 RAPGEF2 CRTC1 PHKA1 TMEM132C RAD1 USP25 ZFAND1 SYT14 TBC1D30 NEO1 RPS24 ARMC2 COL14A1 SEMA6D ARHGEF6 RIMS2 NAA25 CSNK1G1 TTC28 WNK1 SLC35A1 SUCO TMCC2 RPN2 FAM13A SLC26A11 RBFOX2 PACRG COL11A1 SLC25A14 PACSIN2 LCOR PBX1 RPS12 INTS13 FMNL2 TUBGCP5 TLN1 ZDHHC20 PTPRZ1 MIX23 GALNT9 MARK3 RALGPS2 STXBP1 CEP164 MBNL2 TPM2 CPSF3 FSTL4 GRIP2 PTPRF MEF2D CEP170 PHKB CLASP1 ATPAF1 PRDM16 ABTB3 CCP110 UAP1L1 TIRAP RAB3B ABI2 ZFYVE21 DNAJC13 CAPZB PPP4R1 KIF19 CLIP2 KCNN3 ABCC6 ADAMTS17 DYNC1I2 SLC4A4 MINDY4B TYRO3 ARHGEF11 ESRRG LRCH1 STRADA NKIRAS1 NDRG3 CADPS2 RALGAPA1 ANK3 KIF21A DGKI ATXN7 SYNRG SRSF7 SDK2 MYRF SLC35B3 SPAG9 ATP2B4 CASK SNAP91 KTN1 DLG1 CDK11B PI4KB FERMT2 ATG5 RAB28 KCNC2 CTTN VPS29 CLTC EXOC6 AFDN TSC2 SQSTM1 PHC1 PCNX1 SEC24B CPEB2 MEI1 ABI3BP KIAA1217 SLC8A1 CCDC88C MAPT UNC13C PLEKHH1 BRPF1 DHRS13 EDEM3 MUTYH STAU2 ACOT7 RARS2 LMO7 ADGRL3 SAXO6 ATP2B2 PPFIBP2 EPB41L3 CNKSR1 ASTN1 CSDE1 BCAS1 KLHL6 SNCAIP SLC44A5 A2ML1 FAM168A TCTN3 TTC19 CCAR1 SLC15A2 FSD1L CACNA1D ATP11B IKZF2 FBXL4 TRPM2 FSTL5 AFTPH PPFIBP1 VSTM5 ADD3 RUNDC3A NBR1 ZFYVE27 CAD ATL1 PITPNM2 SORBS1 MCF2L DCP2 ABI1 AMPH ITGA8 ANKMY1 PEX5 RYR2 GFUS HEMK1 COL5A1 SLC12A7 ME3 ANK2 MBNL3 MADD MTMR1 STK36 EML4 CCDC73 TMEM50B NHSL1 ARB2A ATXN2 NCAM1 AGTR1 WNK2 SULT4A1 IL18RAP HAUS6 SRGAP3 JMJD7 SLC35H1 TNS1

Column: Table1.XLSX-Up-trend-geneSymbol
Caption: Click here for additional data file
Genes (1041): CCDC88C IL13RA1 GRIA2 CPM HAPLN3 SEPTIN3 CHST4 NTN1 TERT PDE6G PGR NIPSNAP1 SH2D4A FMN1 TMEM233 H2AC20 ZC3H12D H1-0 PCDHA3 AURKA EGLN3 PJVK SORD S100A16 CAMK2D HAS2 ERCC6L CFAP57 TTLL9 C20orf96 VWC2 PLEKHG1 EMB LGI1 EEF1A2 TPST1 STC1 RASEF NR4A2 ELOVL7 RAB19 CACNG3 FAM78A MYO5C TMEM170B FGF18 LRRC46 OTOP1 LPAR3 COL22A1 FNDC5 FAM163B TMOD2 GRIK4 RASGEF1A GPX2 TGM3 CFAP300 CACFD1 LMTK1 DAW1 RNF182 WASF1 HSPB8 C13orf42 B3GAT1 CD81 SMOC2 ANKDD1B METTL24 GRXCR2 CASP7 CNDP1 NOXA1 RHOF CLIC3 LRRC56 UNC5D RAB39A RHPN2 ELOVL4 DRC7 NXPE3 SQLE SPNS3 IL10RA EFHC2 DYTN SLC7A14 ACSBG2 SPINT1 MINAR2 CDKN2C LRGUK HMGCR STK35 ISL1 HCK VWA1 HORMAD1 KIF18B TMEM125 APC2 KCNG3 CPN2 PLEKHH1 SYNJ2 VSTM5 PARD6A NR2F2 MYO15A FRMPD1 ARHGEF39 LZTS3 SYT14 TBX1 PROX1 MYO7A CCDC39 ABHD12 EPHA1 DEPDC7 FAXC CDH8 ITGB6 CLDN1 MCM2 E2F3 GJB1 RBM38 SPON2 HBEGF TPBG DRC9 LZTS1 COQ2 E2F1 MYB PTS AK8 ILDR1 IGDCC4 WIPF3 SCG3 TMEM240 KCNF1 CELF5 CDK15 TTLL1 PRKN COL6A3 ALOX5AP HSPA4L LIMD1 DSCAML1 ZNF804A CACNA1E GYG2 RIBC2 KCNK12 PTPRF SELENOI PCSK4 SRD5A1 CYP51A1 CD151 RBPJL MADD FGFBP1 JAG2 CHRNA9 PPP1R16B CDC7 LRRC23 PLPPR1 NPTX2 LGR6 ELOVL2 KHDRBS2 MYO1H CACNA1D MSX1 PRKAR2B ELF5 DIPK1C CASKIN2 FAIM2 GLP1R FGF4 TRIM45 ATP1B1 TMPRSS2 IL16 CCDC40 EMX2 DACT2 PLCH1 CLDN17 MYT1 CCNB2 TIAM1 MSMO1 GABRA3 KANK1 CDCP2 RAB36 R3HDML DUSP15 SPACA9 MPL AGMO SANBR PDE10A CLTA VILL HCN1 B4GALT4 RBP1 HOPX ACOT7 FZD3 CHGA RAB11FIP4 PMP2 PDLIM4 SLC22A16 ITPR1 FDFT1 DLK2 GAS2 UBE2QL1 POU4F3 AQP4 SYNGR3 ME1 DYNLL1 AGXT2 MYO16 DUSP26 AMPH SCNN1A ANO3 GAS2L2 C22orf23 GRTP1 KCNC2 ANGPTL4 TNNC1 SLC25A22 PLCH2 TDRKH SORCS1 TMPRSS4 SPRY2 KCNMB4 SGIP1 MN1 ITIH5 AP1S3 RIPK4 TMPRSS13 ODF2L LITAF GAL3ST1 ITGA6 FNDC7 SLITRK6 GLDN MPZL3 SPAG1 ANGPTL1 MAP7 GRIA1 CCNJL FZD8 RUSC2 SCG2 MCTP1 CENPH KIF23 KIAA0408 USP12 CFAP44 VIP SGPP2 NUP210 ATP11A TRIM71 UBAP1L PRC1 CLIP4 PGM2L1 STAC CSRP3 TMEM108 SLC17A8 GFAP SMC2 VSTM2L CCDC177 ARFGEF3 PCYT2 SLC1A6 ANK3 RIMBP2 IQUB RHBDL1 DSCC1 NELL1 FSTL3 TMEM53 SLC52A3 KIRREL3 HSPBAP1 SLC18B1 FHDC1 RASSF10 PSCA CFAP77 PKIB PPP2R3A P2RY2 CCNA1 CYP4V2 ERBB4 TNFSF15 CREG2 BMP4 SLC34A2 ODAD4 LIMK2 ROPN1L NFASC MLIP IL13RA2 TXNRD3 CKAP2 ATP8B1 CA7 POU3F2 PRRG4 HTR1B KCNJ11 SPAG6 BPIFB4 CNTN3 SMS MVD MGAT5B CCDC157 ATP2B2 SLC7A10 GALNT9 RIMS2 CDH12 INSRR OLAH PBK GRB7 PAQR9 BARHL1 KPNA2 C1orf115 P2RY8 PIERCE1 FLVCR1 CALN1 DBI MINDY4B RSPH1 MSC QSOX1 FAM241A SOX10 FRMD1 RHOBTB3 SLC25A21 ACOX2 SLC9A4 SLC4A4 UBASH3B CFAP52 SLC25A37 KCNJ2 NCALD GFI1B FBXO39 ANKRD22 CHST9 HYLS1 SLC60A1 CX3CL1 IL22RA1 FREM2 LRRC74B ADPRHL1 TNC HK1 EFCC1 CFAP70 TMEM35A MICALL2 CENPA PGBD5 SPTB GRHL2 TMC5 CNTN2 BAIAP2L2 SFXN5 PDE6H ZMYND10 RHAG TUBB1 CDCA7 EPB41L5 ITGB4 OVOL2 LIPG MOV10 LRP11 FGF10 PCDH15 PGC SMAP1 PDZD7 PLAAT1 VIL1 ELOVL6 RHBDL3 ETV4 NHLH1 ABCD3 LRTOMT CDKL1 OSBP2 SCD RGS9BP PTPRZ1 ZNF385B CSMD2 SEPTIN12 MET ABCB9 SYT11 ENKUR GAS2L3 CLDN23 DYNLT1 DNER MCOLN3 FAM131B ATP1A1 DNASE2B RIMS1 CSDC2 CNTF HMGA2 SMTNL2 NXPH2 VWA2 CAPS2 HS3ST2 MYO3A MCF2L WNT7A RIMS4 EN1 CSTA IQSEC3 DHCR7 SFRP5 RGS9 DRAXIN MBOAT1 AQP11 CXCL14 TMEM154 TP63 METRN FDPS TOP2A PRSS57 EYA4 MELK DMD RFX8 AJAP1 HOMER2 DOK5 CGN TTC39A ERBB3 FGFRL1 GALNT6 KCNK2 GPR137C CFAP58 TESC ASIC4 EPB42 RTN4RL2 KREMEN1 NEURL1 ST3GAL1 NCAM2 EPN3 RBBP8NL PRKG2 ADAMTSL5 SLBP FUT8 SPTLC3 MFSD6 KNTC1 CMTM8 MTFR2 CDC20 PTCH2 WSCD2 SLC5A7 HASPIN CALB2 NRGN E2F7 SYT7 CABP2 FOXF1 POF1B VOPP1 LHX3 CISD1 MGAT3 NRXN3 C3orf18 RBM24 CCDC181 TEKT1 THBS1 AGR3 PPP1R27 DNAI2 CYP27A1 PLK1 SHISAL1 CFAP144 KIF11 NKIRAS1 PAPLN CRYBB3 PLCB1 GATA5 GRAMD1C ICA1 SRRM3 ETV5 TVP23A CA2 FAM184B PLSCR5 MFSD2B CCDC13 DUSP4 ISL2 COL14A1 LHX8 EPCAM TMEM255B NCAPH LIN7A FAM169A UNC13A CYSTM1 TINAG CERKL CRYGN LFNG RSPH9 PLA2G4F CALB1 TMEM9 ARC CELSR1 HEY2 DHCR24 OSBPL11 UGT8 KCNA10 LHFPL5 ANKEF1 FAT2 NUSAP1 SLC19A2 TECTB B3GAT2 EFHC1 PKP3 MMEL1 CENPI NME5 HSD17B12 PRIMPOL RGS6 CCDC148 MXD3 DYNLL2 CD9 PLS1 BICDL1 GRXCR1 TMEM60 LOXHD1 PHLDA1 PRELID3A SGO1 PACRG CAB39L NIPAL2 FAM107B ENOX1 MYLK4 PLAT CLIC6 TJAP1 CORO2A LRRN2 SOX13 GINS4 COTL1 TRIM2 DGAT2 TRIB1 EFCAB5 HOMER1 SKA3 TMC2 NAV2 ACSL4 GFI1 S100A14 WFDC2 IGSF11 LNPK CHRNA10 EGR2 HEY1 HSPA8 CENPO KCNK3 CAPSL LYSMD2 REEP1 CLDN2 GCNT7 DNAAF6 ELMOD1 DSG2 KCNE5 TUBGCP3 IGDCC3 TRPM6 BMPER SHCBP1 GPSM2 PDGFB MATN4 STXBP3 TMPRSS9 MORN2 NPY MYCL SORCS3 FGF3 HS3ST1 GLRX CLSTN2 ARSJ SERPINI1 KCNA4 FAM167A SLC4A8 S100A1 TMPRSS3 FGFR3 RD3 UNC13B DCDC2 SRGN LRRC73 SLC16A3 PSD NSG2 KIF18A ORC1 DUSP5 ASPM PPP2R3B DCLK3 KCNA6 ALDH1A3 CLDN3 SH2D4B TMIE CDK1 MEIG1 TRIM36 LARGE2 BMP7 SOX21 GPR68 BCAS1 PTGER2 GDPD5 GRM7 UPK1B KCNAB1 ESPN F2RL1 CD200 FSCN2 HEYL LMO7 CRACDL DKK2 GNB1L CHCHD7 MPZL2 OVCH2 ACTA1 FGF22 DLX5 ASPA CPEB3 PPFIA4 MFSD2A ODC1 TPK1 RAB7B BSPRY DBX2 HPSE CDCP1 GRK5 TLCD2 MMD2 TMEM178A OTOA E2F8 CARHSP1 GPR6 PPM1J TTLL10 PTPDC1 DRC8 ATP8B3 SLC25A47 TRAF5 NOL4L LTC4S KCTD14 RHOV CHRNA1 CLDN8 ACKR4 TIPE1 TSPO2 RORB CLIC5 LRRTM1 AMN ATP6V1C2 P2RX7 ADAMTS5 FMO4 GDPD1 GIPC3 SLCO5A1 CLCN4 SNCG CCND3 HMGA1 P2RY4 ALKBH2 ZMYND12 TUBB MTCL1 MAPK8 DCBLD1 INPP5B WDR86 PTPN5 SCAMP5 PKIG SLC35E4 GINS2 LTK NEK2 KIF15 RAMP1 ANKS1B NECAB3 CLRN2 ARRDC1 PLCXD3 TMEM243 PTBP3 ELAPOR2 NTF3 ATP2A3 SLC1A3 TENT5D DGKQ TTC34 NDC80 FBP2 LINGO1 ARL4C SPTBN5 DNAAF1 MCM3 MATN2 ODAD2 ITGB3BP GABRP LMBR1L CDCA3 ABHD2 MYO6 SLC4A11 TES SDC1 GTSE1 CIB2 ARMC2 SLC22A23 AGBL4 SLC11A1 SERPINF2 TNS4 TMEM184A BCO1 SALL3 TSPAN13 PNOC SYNPR ATP10B TPBGL MANSC4 LINGO3 ARG2 AGR2 THRB CFTR GLTP ESRP1 TBX19 ATOH8 PTPRQ PGAM1 CBLN2 WWC1 EYA1 SRD5A2 LMO3 AGBL2 PHLDA2 SH3BGRL2 DENND3 FA2H DRC1 DOCK3 MAL2 SLAIN1 CALML4 TRAFD1 LRRC17 B3GALT1 SLC25A29 FAM222A FST CPNE2 KATNAL2 DCLK2 TMEM121 BDNF PEX5L CLCN1 CLDN19 GALNT16 LRBA CD3E HSPH1 DNAH9 DNAH1 TBC1D9 UCHL1 LRRC3C MTNR1A CNGB1 CENPM CRYAB GRIP2 CLXN SPC25 STK39 DRP2 SFRP2 ADGRG3 FBXO41 CDH10 SLC35F3 MEST TMCC2 BUB1B FAM81A MAPK13 TAFA4 DNAAF11 PACC1 WHRN DNAJB13 SOX2 GPR78 SLC10A4 GDF6 ST6GALNAC2 CSRP2 NRCAM ROBO1 CALCA PLP1 SHH GRIP1 ZNF750 DNAJA1 AMBP COL17A1 S100Z NGB TAT HCN3 SALL1 CFAP45 TNNC2 CHTF8 HSP90AA1 TK1 ATP6V1A HS3ST6 SLC6A4 DNALI1 TECTA NMNAT3 ESRP2 CACNB2 IKZF3 CPAMD8 CNP MORN5 DPF3 PLEKHG5 DNAJA4 LRRC1 PPM1H TBCEL ERC2 SACK1H ESYT3 PAQR8 SNCA PCNX2 PAK1 SCN3B DUSP6 ANKFN1 DNAI1 TRPC5 PRLR CEP41 SACK1G VTN NMRK2 BATF3 GATA6 AGBL1 S100B DTL SARM1 GRHL1 KIF1A CNKSR1 FXYD2 CDK5RAP2 ADAM22 ENTPD3 KCNG4 TMEM213 KLHL30 CARD10 DENND2D ID4 DUSP8 LAD1 RPL22L1 CAMKV OTOF SLC44A3 SPRY4 USH1C KCNIP4 MAP3K13 CCDC85C GPC3 TSPAN15 SCUBE3 FAM149A UBE2C ST14 ST6GALNAC1 C1QTNF4 GABRG1 GCGR IKZF1 TMPRSS7 RPS6KA2 SLC29A4 RHOBTB1 PHGDH TC2N KCNK1 VAT1L ANKRD9 CACNA1B PMP22 NSDHL BLVRA LRTM2 FRMD5 DGKI HES5 PLBD1

Column: Table1.XLSX-Down-trend-geneSymbol
Caption: Click here for additional data file
Genes (528): CDH19 P4HA3 EVA1B ADAMTS2 NPNT TBC1D1 CITED2 MAF IQSEC1 RPP25 SH3KBP1 FGFR4 FLI1 PCMTD1 PREX2 GCNT4 CALHM6 CDK14 KALRN ASCL1 KLHL5 FRMPD3 TG PROK1 NXPH1 STXBP5L CCKBR OLFML1 MDFI TSPAN6 PAG1 C14orf132 TNMD CHAC1 ECRG4 SLC12A5 RSPO1 FOXO3 CLU SLC51A GPR17 MTSS1 PPL SST EDA WNT4 TCF3 EPYC UEVLD TMEM47 OSMR YJEFN3 KHDRBS3 CCN4 SNTG1 ZBTB20 DSEL KLF2 SMOC1 SYT6 IRX1 SERPING1 SLC16A12 P2RY1 TGM2 GADD45A C3AR1 PIK3R1 ZFPM2 SRGAP3 LRAT SLC49A4 ECM2 MBTD1 RNF144B PDIA5 ARHGAP20 ARHGAP40 BMPR1B DSE LRP1B CYBRD1 IP6K3 TNIK FREM1 EBF3 COL9A1 SEPTIN5 TRMT9B PTPN7 PKD1 GRIN2A SOX5 SYTL5 CCDC3 TMC1 FTO RECK GLT8D2 NID1 ATP11C TMEM132C IL34 RBP4 ADRB2 KCNA3 NINJ1 RSPO2 EEIG1 ITGA11 ANGPT4 SSTR5 CAMK1D FAP GNG7 PGF SYNM MMP2 ADGRA2 ARHGAP28 ALCAM GCG ZIC1 ARNT2 CA10 C1QTNF5 KY MAN2A1 TOX LRRC3B HTR7 TMEM150A DPP4 TBX18 TAL2 CHRD RND2 CMKLR1 HRH4 PCDH8 FOXL1 NPR3 SLC4A5 SULF1 PLPP4 ETS1 MLNR LRRC7 IGSF21 CCR5 ROBO3 PRSS12 SMIM33 ANKRD34B RAD21L1 MAB21L1 SLCO1A2 MECOM SAMD4A PALM2AKAP2 FAM20C HNF4G CCK CNTFR ATG10 BMX ASIC1 SYDE2 TMC3 SHF RASD1 FNDC3B CSRNP1 TAFA5 MIOX C3orf70 SERPINE2 PYGO1 CPNE4 SERTAD4 HOXA2 SCARA3 GPR88 FGL2 BCHE PSD2 NRIP3 DLGAP3 KCNT1 NRP2 CDH11 BGLAP GDF10 RFLNA CCDC88A MAEA IL17REL NGFR TPD52L1 CNR1 RIN3 BMP3 MKX RSPO3 NOAZFP UAP1L1 PTPRU INPP4B DAAM2 COL5A1 IBSP CSMD3 TMTC1 FOXP4 ZBTB16 ABCC3 DOCK4 ADGRD1 LGALSL BMP5 GYPC WWP2 RBBP7 ALDOB FGFR2 PCDHGC3 CORO2B RARB FZD2 CEMIP THSD7A GJA1 PID1 SLC7A2 RGS11 TM4SF18 TMEM178B PRKAA2 ANTXR1 GLI2 COMTD1 TCERG1L ADGRL3 PEAR1 BEST3 DLC1 SLC4A7 IL33R PAX3 FAM20A RIF1 MPEG1 NTSR1 ANPEP PLEKHA6 HCLS1 GASK1A G0S2 CILP2 MFAP2 DOK7 CLDN11 KCNK5 WFDC1 MEOX2 GPM6A CHST13 SLC13A5 PGM1 ZFHX4 LIMD2 PDLIM5 CDC14B GPER1 KCNA2 CACNA1H TNFAIP6 COCH FOXP2 PTGER3 PREX1 RBM43 IL17D CYTH4 ALKAL2 CYGB PTGES PTH1R TIMP2 FMOD PDGFRL XDH GRB14 LPAR4 SCARF2 PXDNL SH3RF3 PPARG CYTL1 MILR1 SYNDIG1 WFIKKN2 CHRNA4 THBS4 CYP7B1 SLC35F2 SOX8 AIPL1 PDGFC FBLN5 MYCBPAP SORCS2 PDE3A KCNJ4 NFIB FRZB CD109 MYOM1 GREM2 CRISPLD1 SEMA3D IGSF10 ADAMTSL3 FOXF2 COL10A1 CCL4 CTXN1 PTPRM ING2 ARHGAP25 PDK4 SPARC CBFA2T3 FHL2 COMT STAB1 RIN2 HOXA1 TAFA2 OGN PHLDB2 CCN2 DAB2 MXRA5 MARCO NPY2R C1orf198 PAX1 COLGALT2 CORIN BCL11B ITGBL1 UNC5B CADM1 FAM13A NPW SCPEP1 CHRND ETS2 ADGRB2 IRX2 KRT20 HOXB7 CPE SRXN1 WWTR1 KLF3 RARRES1 HTR2B C1QL1 RXFP1 LUZP2 ARL14 PANK4 GRIN3A TNR INHBB PHACTR4 GPR34 SERPINF1 MAP3K3 SOD3 C1S PACSIN3 COL28A1 LTBP2 DPYS PI15 B3GNT7 TIAM2 COL9A3 UNC13C DDIT4 MMP23B TINAGL1 PENK CRISPLD2 CYP26A1 POU3F3 PRSS56 PDGFRB C1QTNF8 KCTD4 KCNQ5 ATP10D GJA3 AOX1 GAS1 C1QTNF2 PRICKLE2 NXPH3 SLC26A2 CYP24A1 TIMP4 COL9A2 NOG ASAP1 GLUL GRM8 NPR2 CPNE8 CPA6 MOV10L1 SLC38A6 AKR1D1 NRP1 GFPT2 CDKL5 HMOX1 SMPX SBSPON AIFM3 EPHB1 LAMP5 CNGA3 IYD MYO1D VCAM1 SFMBT1 ADCY8 LRCH1 COL11A1 MXRA8 SEPTIN11 KLHL29 COL20A1 KIAA0040 SEMA3A OSTN RSPO4 KLF4 C17orf67 APOD FGFR1 FBLN7 KIRREL1 WIPF1 DUSP29 FZD9 DPYSL4 BOC C2CD4C SLC1A2 SLC2A9 SYTL4 HPX HIVEP2 ZIC2 ADAMTS14 LRIG3 CDC42EP4 BCAN CLEC3B PEF1 ZIC5 ASB2 AGT DHRS3 PRDM5 RICTOR PGCKA1 TRPC6 HTR2A CA8 FAT4 CASR SCN2B LRRC15 EGFL6 TWIST1 GJC2 REPS2 ELL MYOC ADRA2A CHODL SNED1 CNMD COL15A1 APELA TRIM54 CHRDL1 OPRL1 NMT2 EPDR1 MAN1C1 GRIK1 PLTP ACSL3 ANGPTL7 GREM1 P2RY12 NAALADL2 MRC2 SPRN RLBP1 SLC16A1 OLFML3 POU3F4 PIK3C2G KCNJ15 CHAD PDE1A AP1S2 TMEM200C LOXL1 STEAP2 GRIK2

Column: Table2.DOCX-0-Gene_name
Caption: Click here for additional data file
Genes (12): DNER PTBP2 CHRDL1 ESRP2 GJA1 ELAVL4 BMP7 BMPR1B GAPDH PTBP3 IRX2 PTBP1
